Paper: PMC12526377
Source: Rummagene, which extracts columns of genes from supplementary tables. Genes are given as human symbols even where the study used another organism, and not in the table's order.

Column: materials-18-04435.nxml-Table_5-Specimen_Number_1
Genes (10): RPS21 RPS24 RPS23 RPS20 RPS19 RPS25 RPS17 RPS15 RPS16 RPS18
